Paper: PMC3969300
Source: Rummagene, which extracts columns of genes from supplementary tables. Genes are given as human symbols even where the study used another organism, and not in the table's order.

Column: main.nxml--Gene
Caption: dyslexia, which is located in an intron of proprotein convertase subtilisin/kexin type 6 (PCSK6; **Table 1**)  Genes associated with handedness related measuresACVR2BGLI3GPC3LRRTM1aMNS1PCSK6Candidate genePKD2RFX3
Genes (7): RFX3 GPC3 GLI3 PKD2 ACVR2B PCSK6 MNS1
